Paper: PMC8954967
Gene lists read by software from the paper's tables and supplementary files (Rummagene). Names were converted to human gene symbols, whatever the organism studied; row order is not kept.

Column: aging-14-203944-s002.xlsx-Supplementary_Table_1-Unnamed_1
Caption: The list of aging-related genes was acquired from Human Ageing Genomic Resources (HAGR; **Supplementary Table 1**)
Genes (306): SIN3A, MXD1, SP1, INSR, PPARG, LRP2, SSTR3, MAPK3, MAX, ERBB2, CISD2, BUB1B, APTX, BSCL2, WRN, MXI1, PDGFB, TFDP1, NGFR, TP73, ATR, BMAL1, CEBPB, NBN, LEP, AGTR1, ABL1, SIRT1, TXN, PAPPA, XPA, FGFR1, ERCC4, TERT, MYC, GDF11, SOCS2, TGFB1, FEN1, PRDX1, ERCC5, HESX1, HTT, HSPA1A, STAT5B, MAPK9, EGFR, PTEN, EGR1, PON1, MTOR, HDAC2, STK11, BAX, BDNF, JUND, TAF1, SST, HBP1, EP300, PPARGC1A, AR, IGFBP3, ATF2, EFEMP1, NCOR1, CCNA2, TPP2, IL2RG, BUB3, PEX5, TP63, EIF5A2, POLD1, PIN1, SIRT3, FOXO4, ELN, CREB1, IL7, STAT3, BRCA2, CACNA1A, GSK3B, GSTP1, GH1, ATP5PO, MIF, CDKN2A, NFE2L2, CHEK2, POLA1, JUN, BCL2, ATM, MLH1, CDKN1A, IRS2, SIRT6, AGPAT2, TBP, YWHAZ, GSK3A, EEF2, ESR1, SLC13A1, PSEN1, GSR, PRKDC, ERCC8, PLAU, FOXM1, HSPA9, GHRH, GTF2H2, PTK2B, APOE, HOXC4, ERCC1, DBN1, GHRHR, NOG, GPX1, EEF1E1, EEF1A1, CNR1, JAK2, ADCY5, RELA, PPM1D, GHR, CAT, IL7R, PIK3CB, GSTA4, PML, CDK7, VCP, NRG1, PTPN11, MAP3K5, GPX4, UBB, NCOR2, GRB2, HIF1A, NR3C1, ZMPSTE24, PTK2, PRKCA, TERF1, SDHC, EPOR, DLL3, VEGFA, TRPV1, CTNNB1, IGF2, BMI1, UCP1, IFNB1, FGF21, PPARA, NFKB1, STAT5A, NFKBIA, RB1, TCF3, CTF1, GCLC, CDK1, HOXB7, PLCG2, PIK3R1, EPS8, TP53, PTPN1, MDM2, SNCG, IGF1R, TOP1, LEPR, NUDT1, RECQL4, MAPK14, FOS, IGF1, PARP1, HSPA1B, IRS1, PDGFRB, RAD52, C1QA, ERCC3, PYCR1, TFAP2A, PCMT1, LMNA, SUN1, MAPK8, PCK1, EGF, SERPINE1, RAD51, UBE2I, FOXO3, PMCH, AKT1, RICTOR, MT1E, PIK3CA, IKBKB, KCNA3, RPA1, CDC42, SHC1, POLG, RAE1, BRCA1, XRCC6, FLT1, MSRA, HIC1, NGF, FAS, PPP1CA, CDKN2B, CEBPA, ERCC6, UCP2, E2F1, BAK1, SQSTM1, HMGB2, CSNK1E, AIFM1, IGFBP2, POLB, HRAS, UCP3, STUB1, PDGFRA, PROP1, TOP3B, HSPA8, CLOCK, MED1, FOXO1, NFE2L1, PTGS2, CREBBP, A2M, TERF2, S100B, GCLM, BLM, EMD, RGN, HELLS, PCNA, GRN, SOD2, APEX1, UCHL1, INS, FGF23, RET, H2AX, HTRA2, HSF1, IL6, POU1F1, TOP2B, LMNB1, KL, SUMO1, HSP90AA1, SIRT7, MAPT, HMGB1, CLU, TP53BP1, PDPK1, HSPD1, XRCC5, SPRTN, APOC3, TRAP1, ERCC2, TOP2A, HDAC3, APP, GSS, DGAT1, ARHGAP1, HDAC1, IL2, MT-CO1, NFKB2, TNF, COQ7, SOD1, CCN2, PRKCD, DDIT3, CETP
